Paper: PMC9699753
Source: Rummagene, which extracts columns of genes from supplementary tables. Genes are given as human symbols even where the study used another organism, and not in the table's order.

Column: aging-14-204226.pdf-3-ID
Genes (13): ALDH7A1, ALG1, CHPF, FAM162A, FBP2, GALK1, IDH1, NUP107, OGDHL, SEC13, TGFA, VLDLR, XYLT2
